Source: Rummagene, which extracts columns of genes from supplementary tables. Genes are given as human symbols even where the study used another organism, and not in the table's order.

Genes (1227): SRRM3 LOXL1 TRIM6 PSMB9 TRPV1 CFAP126 SNAI1 BCL2A1 HSD17B6 DOCK3 SHISA2 CLCA2 RORB CNTN3 DOK2 CNTN4 PIMREG RSPO3 RARB NIPAL2 IFI27 NGFR MAB21L3 RTN1 HSD11B1 BFSP1 PLAT GASK1B PARD3B MEIOC SLC25A35 JAG1 KCNN4 CACNB2 RMI2 CMTM4 SMIM43 RAP1GAP CPE PILRB DDIAS ITGA11 PAPPA ICAM1 XKR6 PSMC3IP PLXDC1 ATP6V1B1 JHY ACTC1 IL17RE SLC22A15 KCNJ6 PPP1R14A EFCAB13 DNHD1 BMP6 RAPGEF5 FNBP1L DLG2 ANKAR NFKBIZ SOX8 MEDAG CNNM1 EFEMP1 OLFML2A IL18BP IL15RA FKBP5 LRRC37A3 UCP2 KLHL41 IGSF10 CHST7 CDC42EP4 NICN1 PTGIS MECOM PKN3 PKP3 RAB3D IFRD1 PDE7B RTL9 CD274 XCR1 FGF22 CDC6 KIF22 MCTP1 ASRGL1 ARRDC4 ESPL1 RDH5 CDH18 NCAPG ZNF432 HCAR1 IL17D ABCA6 PMEPA1 SMCO3 C1QTNF5 LCE1F MX1 ETV4 IFI44 HTR2B PGM2L1 RASA4 COL15A1 COL16A1 SEPTIN4 WIF1 PCSK1N SAMD9 GUCA1B LHFPL1 DNAJC12 HRK KCNMB4 ELN CEP95 FZD4 RASL11A HTR1F IZUMO4 GPR68 CLDN4 ADM C1orf54 CHAF1B HNRNPD SLC40A1 B3GALT4 CHURC1-FNTB PLEKHH2 CCND2 KCNQ3 SPIN4 TMTC4 MMP12 RAB40A PDE4C RAB37 MXI1 KIF11 CLHC1 ICAM2 IFNE MAP2 FBXL16 ENTPD3 ERBB3 PTGER4 LYST FXYD5 CD248 CCDC81 CNBD2 HPX GPRC5A RUBCNL PIK3IP1 CDCA2 POC1A REM1 TACC3 CEND1 PTTG1 NRG2 FNDC5 STON1 TNFRSF10D PKP1 EGR2 SYNPO2 STMN1 FANCA KCNE4 KLRG1 TRIM7 P2RX7 TMC1 CDT1 MX2 PRR11 NKAIN2 IGFBP5 AKR1C2 L1CAM GTSE1 MYH11 STMN2 NRM KIF14 AQP11 GABRB1 ABTB3 TFR2 NPIPA7 EXPH5 HEYL TIMP4 RASEF KPRP CCNB1 MEST MYO1D SLC39A2 TMEM25 SCARA3 CISH NPIPB11 MCF2 PCDHA6 CHRNA9 SPINT1 COL12A1 PAG1 C2orf69 ABCF2-H2BK1 PSRC1 ATP1B1 RSAD2 PTCHD4 ASB5 NOTCH2NLC ATP2A1 P2RY6 EXO1 CKM DGKG PLEKHA7 SLC45A2 ADAMTS7 NIBAN3 KRT14 UPK3BL2 OVCH1 NAGS RAB42 ESCO2 CNFN AGT SEMA3B APOD NDRG2 SAXO2 SLC25A27 ABCA8 VAT1L ATP6V0D2 ITIH5 ACVRL1 LAMP5 ACP7 POLR2J2 GINS1 LPAR3 BUB1 MYRIP LRRC66 MXRA5 TMEM217 LRRC15 PHKG1 HAUS8 CRIP1 PDGFD SLC38A5 H4C9 AURKB GJB2 PRC1 GOLGA8O H2AC8 PRELID2 DUOX2 LHX8 PJVK STON2 SYCP2 DRP2 PRR5L MVK HMGA1 KLHL13 TENM2 DPP4 TMSB10 LRRN3 CASKIN1 TRIP13 LTB4R FAAH KIF20A LONRF3 STMN3 SMAD9 RXFP1 IFI30 GOLGA8B KIF18A MT1M MMP10 KSR1 TMEM121 PLAC8 FAP CORO2B RPL39L SH3TC2 PCDHB16 TTC39A CDKN2C L3MBTL1 GPR35 C9 SLC52A1 CHAD MITF PARD6G ERCC6L FCGR2A FOXD4 H1-2 IL16 GMNC SNCB CRACR2B SELENOP TOMM22 KIF2C TFPI2 CARD10 SDSL HDAC9 AMY2B FANCD2 ASF1B ATP6V1G2 IL1R1 CCN5 ACER2 NTN1 GPR39 LAPTM5 ZNF383 CAPN3 MGAT5 TUBB LMCD1 CABP1 KLF9 COL11A1 PTGER2 CSF2RA PARM1 TOR4A ENPP2 TBX4 ADAMTS15 KIF4A FBXO43 MCM7 SPON1 ABCC3 SYT7 DENND2A TRIM14 SFRP4 TOX2 ACOT12 F3 ANK3 PRSS3 SNX16 FCRLA PCDHA10 GPR85 RAB38 PCDHA13 E2F8 MND1 H4C8 OAS2 EDARADD KRTAP2-4 CH25H PCLAF GRIN3B PTPRN IGFLR1 CDCA7 HES1 ITPRIPL1 ACOT11 ZNF285 CEP55 KNL1 STX1A LTBP1 ERMN AKR1C1 NOL12 CPA4 PENK ESM1 SLC15A2 RRAD NPAS1 CDCA3 FAM20A TUBB3 CDC25C LCNL1 PLK1 GAL3ST2 CST2 LRP1B STAP2 FPR1 CCNB2 CTSH CENPI HLX EBP ANKRD65 RAPGEF3 SERPINF2 GALNT12 RAB11FIP2 PRPH2 WNT16 DDX60 REEP2 OAS1 ACHE CEBPB CFAP69 IFI44L MOXD1 RACGAP1 SNCG NRK PROCR HMMR IL21R C8G RAD54L EXOC3L2 SUV39H1 ADAMTS14 SCN3B DEPP1 DLX3 TTK TBXA2R SKA3 DERPC SLC24A3 ANKRD33B PCDHB11 SCARA5 HJURP GAD1 PCDHA1 MAP2K6 CRHBP PCOLCE2 TRABD2A LPAR6 UCN HGF HGD SPATA13 IGFBP6 KANK3 ARHGAP33 NEURL1B ZNF185 ROM1 ARPP21 WWC1 TNFSF4 PLEK2 LAMC2 NCAPH SIK1 SLC35G5 THBS2 NUP210 MYBL2 UNC5D SOCS3 EMP3 P4HA3 GNAI1 TNFRSF1B SFRP1 IFIH1 GAS1 CREB5 NEIL3 PPM1L TMEM37 NDUFC2-KCTD14 SHC4 M1AP ACTA2 CTNND2 AKAP6 CCNO RASSF3 NUSAP1 CDCA8 BCAS1 KLF15 F2RL2 GPX3 SLC22A23 KLKB1 ZNF608 RGS11 MKI67 SPATA9 RRM2 ABCA9 DTL TRIM9 TPD52L1 RNF180 KCNK15 PCDHGA4 GOLGA6L10 CFHR1 KLHL24 IL6 PTGS1 TAF9B HDDC3 ADGRG1 H3C10 PRSS53 ABCB5 ABCA1 SORBS2 TMEM179 FMO4 NRGN EPHB6 MCM5 FGF5 CDH10 LRRN1 POLQ ANGPTL1 A2M CKAP2L IL15 FGF7 FOSL1 KRTAP4-7 TMCC3 THRB ADCY8 KLF4 RAC2 MARCKSL1 TCF19 CSRP3 UBE2T TDRKH BHLHE41 EME1 ASIC3 STARD5 TM4SF20 ITPKA CCDC85A HAUS7 GPC3 ABCA12 C1orf198 CDC45 PTGER1 HAS2 ADAM8 TNFSF12-TNFSF13 OVGP1 CD68 WDR54 CCDC28B BRSK2 WHRN CRYBG1 CYP2B6 KIF15 PHF19 RGS18 NT5C CCDC15 GABRR2 PDE1C SAMHD1 MROH9 OCIAD2 COL5A3 FOXM1 CFAP44 CDH3 LAYN CLEC2D BIRC5 SEMA3E GLS ELOVL2 GRIK4 FER1L6 PDE3A RNF217 CBLN2 RAPSN SLX1A KRT81 EPSTI1 PNCK PDE1A H2BC12L LEPROT RPTN CORO1A LEPR KRT33B PTGER3 CERS1 KAZALD1 CDKN2B FCHO1 SHANK1 USP53 H2BC4 ASAP2 PRIM1 NRCAM IRS2 PTGDS CNKSR2 RIBC2 STIMATE-MUSTN1 CDHR1 CAPG NRIP3 ABCA5 BEX1 GBX2 TJP2 TUBA1B KRTAP7-1 CCDC148 SH3BP1 TAS2R4 OMG ACCS NPIPB15 TRIM73 IGF2BP3 ABHD14A-ACY1 HERC6 SGO1 CENPH IL12A ZNF699 KIF1A SLC7A14 TMEM237 CSRP1 BLM SLC25A34 EGR3 TM7SF2 MSC KIF18B SALL2 TGFB2 BMP2 TIPE1 DAPK1 BRME1 BLID SLC14A1 GDF15 GAL3ST4 SCHIP1 FOXC1 TOP2A FAM20C DUS4L-BCAP29 AGAP5 FPGT-TNNI3K TK1 SAPCD2 MN1 PHOSPHO2 PSMB8 FAM111B NDC80 TBC1D3L HSD17B2 EVI2A FNDC1 CXCL12 TES CLSPN HTR2A CLU GOLGA8A AHRR ITM2B DNAJC22 MT2A H2BC18 CCL2 IRAG1 SLC5A2 KRT19 TNXB MERTK LRRC39 PLXNA4 OLFML2B LZTS1 DHRS4L2 ISG15 CLEC3B CCDC154 SAMD11 KRT16 METTL27 PBK TUBA4A DRAP1 MAB21L2 LDLRAD2 CDKN1C NACAD NAALADL1 COL21A1 LSR EVI2B MESP1 GPAT3 DEPDC1B PODN GLIS3 SELENBP1 GIPR BATF2 PLXDC2 AUNIP C11orf87 FLACC1 LCTL HELLS KCND1 TRHDE JAG2 SHCBP1 SPMIP1 DNM1 DPYSL4 MCM10 SEMA3F CFAP57 FXYD1 HOGA1 CEBPD PIANP STC1 EPHA4 GRIN2D LACC1 GDF5 SPC25 GLDC PRSS23 KLK14 DUSP26 LMNTD1 CCDC8 ADAMTS13 PPM1K TRIM66 PTGIR ACE ARHGAP20 LGMN LY6G5B KRTAP2-3 PKD1L2 KLHL38 TNFAIP8 GRIA1 NEK2 COMP ASAH1 KISS1 APOBEC3B OLFM2 FAT3 MRAP2 EYA1 EPHB2 ELMO1 AVIL GBP5 PIEZO2 SSTR1 C20orf144 FGL2 PRSS27 SLC6A16 SYTL2 CATSPER1 MPZ ADCY7 TMEM191C TICRR DMTN SHISA9 KLHDC9 PYGL F2RL1 DYNLRB2 CFAP20DC TMEM178B OLFML1 KCNB1 PNPLA7 PTPRQ SOX15 VGF CD36 DEPDC1 CTSB ZNF724 SLFN11 FAM117A CYGB SFR1 OCLN ZWINT ZNF385D NREP SLC4A11 UBE2C LCAT TNNC1 FES S100A16 BCL2 CHTF18 GNA14 C1QTNF7 KCNIP2 ID1 SMAD6 INTU TMEFF1 HSF4 PCSK9 TNFAIP6 SLC16A4 ACAT2 HSPB6 CKS1B PLAU CCDC14 SNURF JAKMIP3 DPF3 KRT15 H2AC6 SH3BGRL2 TGM5 KLC3 PLGLB2 LRATD2 ANPEP SDC2 GINS2 PGGHG PRRT1 DUSP15 SCG5 FBXL22 PKMYT1 CIT GPSM3 FOXC2 GPR135 E2F2 LNP1 MT1A CCN4 OVCH2 C11orf96 C10orf90 MYEOV HHIP URGCP-MRPS24 SPC24 BCO2 POLE2 SLC6A13 ANKRD35 GSDMB H2AC7 NOS3 N4BP2L1 ATP8B4 MCOLN3 TMOD1 TUBA1C SLC16A12 ORC1 SLC19A2 SCG2 CREG1 HASPIN CHRNA1 ASPNAT TENT5B DLGAP5 PIP5KL1 IGFBP2 RNF112 SHC2 MAP3K7CL CST1 RNASEH2A CORIN LCE1E CEMP1 SPACDR SELENOH SKA1 PHGDH CSRNP3 LY6K DEFA5 GLIPR1L2 ANLN TNS3 KCTD14 SYT16 TNFSF15 IRF7 DLX1 CSDC2 TRIM63 C2orf66 ALPK3 MYO15B MME P2RY2 CD22 IQGAP3 PLXNC1 TVP23C-CDRT4 HNMT CATSPERE THBD THEMIS CALB2 SIRPB1 CYP39A1 CRABP2 SPAG5 LEP CHODL SPEGNB KRTAP2-1 FAM227A HLA-DPA1 POU3F3 SLC7A11 KRT34 HMGN2 ALPL NCAPG2 PANX2 CFAP70 ATP8A2 LOXL3 SEMA3A NCALD OXER1 CTSK PMP22 CDC20 KRTAP21-2 SLC23A3 IFIT1 GARIN1A APLN FTCD PELI1 ADAP1 LDB2 CFAP96 PLK4 CRISPLD2 PROSER2 RIN1 EFHD1 IFIT3 FRMD4B NDRG4 GABRE SLCO1C1 SERHL2 DDO NPTXR MAPKAPK3 NUF2 INHBA SCART1 HACD4 ICOSLG CIMAP1C LAT GPRC5C TEDC1 HPSE LYPD3 TIMP1 MT1E ACAN ZNF667 GCNT4 OASL GINS4 KLHL3 CNTNAP2 EPAS1 C2 TMEM236 OPCML ADIRF FBL H2AC18 ACP5 ANKRD1 ZSCAN16 H1-4 KIFC1 CCNF RFC2 NPIPB12 FAIM2 MSH4 C1QTNF2 TROAP ITGA10 SVEP1 H2BC8 TUBB4B RNF31 PTGS2 FGF14 LRRC8C LYZ CNGA1 PDZD4 MATN2 H2BC5 EPB41L4B LYPD1 INSC KCNH1 TSPAN7 ADGRD1 PLEKHA4 AKR1B10 ARMC9 POSTN MUC20 CCRL2 HSPA2 LPXN WFDC1 NEURL1 BTBD19 CDKN3 COL4A1 SOD2 SEC31B LMNB1 KRTAP3-2 CCL26 CSGALNACT1 CYP2D7 CENPU GALNT3 AXL ZDBF2 UHRF1 CRMP1 AEBP1 FAM89A CDH26 ARHGAP27 PCDHB7 TAC1 PLEKHN1 SACK1D H4C5 CENPF CATSPER2 DCHS1 C5AR2 CCNA2 RNF208 C12orf56 ASPA MYLIP LITAF PORCN VCAM1 NIPAL1 HES4 CENPW TSPAN11 LTF GARIN1B JAM2 LRGUK FOXL2 KCNS2 USP18 LIME1 ASPM BUB1B FRZB MB21D2 CCDC183 ZDHHC11 PTPN22 TCF7 TBX19 FAM81A TXK PEAR1 OIP5 CDK1 FOXA1 RAET1G CD7 NUDT1 PYCARD COL8A1 NAPSA HYPK IVNS1ABP HSPB3 AK4 FANCI MUC12 TNFAIP3 CDCA5 EFHD2 NGEF CENPA TM4SF1 OAS3 HMCN1 IDNK SLC7A5 EZH2 PPP1R14C FSD1 FAM167B TEN1 VIT RPS6KL1 UQCC3 PODXL H2AC13 PCK2 FAM131C KBTBD8 MT1X CNTD1 STXBP6 SIRAL2 CCDC146 ABCA13 LRRC45 FBXO32 TTYH2 SPINT2 RND2 NLGN1 CLIC3 LMNA ATRNL1 RETREG1 JSRP1 RFC3 DMC1 LRTOMT PCDH7 CCDC30 PLGLB1 CRYAB TBC1D2B RINL SLAMF9 ECM2 BDKRB1 DRAM1 CENPM TMEM151A PCDHB8
Column: 11658_2026_867_MOESM4_ESM.xlsx-Sheet1-GeneName

Genes (1957): MC4R EDEM1 NOTCH1 ATP2B4 COMMD4 TKFC GBP1 MITF TAC1 EIF3B PIGU SYT14 PTK2B MMP12 F3 TYMS CRIP2 CLSTN1 AXL COL4A2 GNAI2 MIGA1 CHST7 MFSD2A PPARD RAP1B GIPC1 FGF2 EVA1A PEX26 FTSJ3 FMNL3 SUPT20H TM9SF1 FBLN5 PURA EI24 FBXL12 FGFR1 STT3A PDGFRB GLIPR1 GNG12 PLK2 RGN PPP6R1 RASSF8 PTGS2 SPIN4 NPM1 SPEG B4GAT1 SEPTIN9 XRCC1 TPRA1 KIF5B SELENOM IL6 PHLDB2 METTL3 RSL24D1 DNAJB5 MED15 PLXNB2 CLMP NRAS RNF123 MATN2 EFHC1 ATP1A1 ANKRD34A THBS2 CSRP2 RPS3A RALGPS1 EIF4A1 NMNAT1 ATP6V0B DYNC1H1 PSMD11 WDFY3 FASN NFIX CLN3 H2BC12 COL4A1 TTLL5 ZNF160 BDKRB2 ZBTB6 CACHD1 DIAPH3 HMGCL SHC1 UBQLN2 PSMD8 RIMOC1 PSIP1 SRD5A1 MAGI3 NAGS RPL23 PCDHB14 SND1 TMEM47 H2BC3 ABHD18 SERPINE1 COMMD1 PARP9 SLC25A22 B3GALNT1 APOL6 TAOK3 LY6K MMADHC TMEM127 FBN2 HNRNPDL NDUFC2 YIPF4 STT3B TMED5 ABHD2 ZNF319 SLC8B1 PSMA1 GSPT1 AVEN STC2 MMP13 ARTN CXCL8 MAF SPPL3 HIF1A PPIL2 PTGER4 SRRM2 ITGAV EXOC8 NFATC3 DPM2 MCM7 PLCG1 TNFRSF10B MAPK1 BRD2 PPP1R37 PDPK1 NCKAP1 ACAT2 EMC3 ITM2B DARS1 PPP3R1 MAPKAPK3 CANT1 HHAT WLS H3C13 CDK2AP1 TBC1D13 MAN1C1 HERPUD1 BTN2A1 BCS1L SPECC1L DSE RDH14 SHISA5 COP1 NBPF9 PHF10 UBE2D2 GMPPB CITED2 H2AC4 MDH2 DHX34 ZFYVE1 AKAP10 MYC GTF2F2 DDOST ATP6V1F ZCCHC14 BAG6 DOP1B ERO1A RHOA PPP1R8 PIGB EHBP1L1 TPP1 IGF1 CHN1 CYB5A MAP4 ANXA1 PROSER1 ECI2 KLHL24 PPP1R12B FGF10 LATS1 PLP2 SLIT2 TIMM23 CASC3 EMILIN1 TVP23B DDX42 BGN ANXA11 SRPX CALD1 SLC25A3 IGFBP3 LMO7 ABHD12 DNALI1 PRSS23 ZNF280D RNF39 TMEM243 ATP8B2 TSPAN3 CEBPA PLOD3 ID4 MAT2A TOB2 KIFC1 RSPRY1 RAC1 TBL1X SLC36A1 BCL2L2 GLRX DUSP7 LMNA RXFP1 FERMT2 OPTN SLC26A5 HM13 DLAT DUSP1 SCG5 PCDHGA2 TMEM181 SLC12A9 NOP16 XRCC6 PSAP MAPK12 OSBPL8 SOAT1 TGFBR3 RNF213 PCDHGA11 EEF1D NARS2 PRDX6 CORO1C CALM1 OSMR PCDHB8 SEC61B COL8A1 CSPG4 HSPA9 TCEA2 SPAG9 PTOV1 MGAT1 HAS2 ZNF302 IGF2 FBXL6 KLHL9 ATP5PB PIR MMP14 LRRC4 MXD3 IL6R ADAMTS3 UNC5D NOTCH3 SLC40A1 RPS4Y1 EIF3M PDGFC PEBP1 H2AC16 TMEM45A UBE2R2 CTSB AMOTL2 GDF5 TBL1XR1 AK5 RARRES2 GLCE HSPA5 PSME2 NAA50 TIMM17A RNMT UMAD1 CRYZL1 C11orf68 MACROH2A1 SCRIB H2BC5 TRIAP1 ATP5MC1 H2AC7 TMUB2 TRIM21 PCNX1 SAMD4B YIPF2 H2AC11 HAUS6 RETREG2 NAB2 GPR137B DUSP4 PCDHB3 ERAP1 SMURF2 FGF18 GRINA SKIC2 CHD1 SYNE1 TRAPPC2L SUB1 ZNF544 ARL8B PAWR NES CRISPLD2 PRDX2 MGST3 CBY1 MARCHF4 MARCHF8 GSTM2 CDKN1B HEYL ZNF627 PRMT1 TAX1BP3 BACH1 VPS18 AKR1B1 ANLN VBP1 CCNB1 HSPB1 IGFBP5 MMP3 NRBP1 MMP19 TENM3 COA5 ELOVL4 NDNF AKR1C3 CD99 FDPS JPT2 POLDIP2 HSPA4 CRIM1 CAMK2D CACUL1 DPP4 KRTAP1-5 SLC5A6 TBX2 TIMP2 ZNF264 PPP4R3A SOST DYNLL2 STK17B PPP1R15B HDAC2 NECTIN2 PCDHB15 GABBR1 SPG21 PLBD2 KHDRBS3 SPRY1 LETM1 NPDC1 LMBR1L SNX18 FLOT1 EHD2 FSTL1 PCDHGA6 P3H2 GOSR2 CSGALNACT1 ASB6 PPIB ATP7A MTIF3 AIMP1 RANBP2 PRPF18 SEC24C BNIP3 PPP1R12A SPRY2 DCHS1 SLC35A4 SERINC2 PIGV SMC5 ABI1 DMXL1 GBA1 U2AF2 H3C12 CYB561A3 FEZ1 SRP54 DUS4L-BCAP29 SUN1 IL20RA JUN SNX5 PPP1R15A SAP18 GATAD2B SPP1 PROCR AKAP8 RNF145 LPAR1 RNF41 DYNC2I2 PIGBOS1 PIGF TIA1 NPNT PTPN13 TWSG1 FGF5 CTSS NRM TGFBR3L EIF3J PCSK7 RNF167 SCAMP3 H3C4 CAPZB CPOX MYL12A NEK7 CBL TGM2 UBE2G1 SCFD2 LRRC42 FBXO3 MRFAP1 CMKLR1 NME1 SMAD5 NDC1 AP3B1 SEC13 PALLD PDE1C ANGPT1 AZIN1 TECR ARSJ SLC7A6 TOR1AIP2 RPSA CLTA DMD SPCS1 AHNAK PSME3 PRC1 CD74 NPY2R AP5Z1 GNG2 FERMT1 COL12A1 VAPA PIANP MORF4L1 H4C8 PA2G4 RANGRF NECTIN3 NTPCR LEPR ETFB FADS3 SELENOW BCAP31 TUSC3 NME2 TRIB2 SLC7A11 TSC22D4 PDPR TMEM218 PARP4 SLC18B1 TSLP CNBP ALDH6A1 CAV3 FEN1 PTDSS1 HSPG2 LNPK DDR2 VCAM1 DDT THADA REEP5 ERGIC3 VPS35L NXPH3 GPC3 SRRM5 H2BC10 SPRTN MICOS13 IFI6 PRKAG2 CHCHD2 CDH11 TRPM4 DCTN1 APH1A PDIA3 ATP5MK SLC2A3 ELP5 AJUBA POLR2L PSMB6 MAP2K3 RAB7B WARS1 GSTK1 ACTN1 CS DHX32 ITGA7 FBLN1 PSMB1 PIGN CAPRIN1 GGCX SLC6A9 SSR2 PIM1 BMP8B CERS5 TTI1 ZFAND5 SEPTIN11 LGALS3 PSEN2 PENK SPRY4 ATP5F1D UBE2E1 HMGA2 NTN4 SIX2 PRDX3 NOG ID1 TSC22D1 ITGB1BP1 ABHD17A GNG11 BNIP3L URM1 POLDIP3 POMK TAGLN2 FOXF2 CHAMP1 YPEL5 PPA1 TM4SF4 ASPHD1 ADAMTS14 LUM FAM13B PGF MRPL27 OTUB1 MMGT1 RSU1 PDRG1 MDGA1 CALM2 CHIC1 CRYAB MMP21 FLRT3 SCD5 MYL12B PEX19 TSPYL1 CDC42EP2 DBT TUBA1C ANGPTL4 HSP90AA1 BAG3 CALU PTGES3 CDR2 MRPL33 PSMA4 TOM1 MRPL41 IPO7 PBX1 IDS C1QTNF2 ENO2 CAPZA2 AFG1L MINDY3 LRRC41 PTCH1 MICOS10 PLEKHB2 DCTPP1 FRZB MSN DBN1 LBP CREB3L2 SMG1 MDK CYP1B1 HYI ENPP1 HTR2B AMD1 GAPDH CSE1L PIAS3 CRIP1 RRAS2 ZFHX4 RCHY1 USP47 EPC2 FBXO42 C1QTNF5 SNX9 DLG1 CD276 PC ZDHHC5 C5AR2 TANC1 PIGY DAAM1 EXOSC4 NDFIP1 HK1 PRRC2B FHIP2A CELA1 HEG1 SEMA3A MAEA PTPRO GNA12 ANGPTL2 POLR1C CCDC71L FAM227B COMP GCNT1 TGFB1 ZBTB3 SH2B1 SLC9A6 STING1 PIK3R3 MTX2 VAT1 VAT1L DSTN PCDHGB3 KDELR1 ASXL1 VASN KIF1B HPS6 TRNP1 RABIF LYPLA2 GOLPH3 PRKACB DACT1 EFNB2 IGSF10 WNT2 NBL1 SESN1 ST3GAL2 GOLGA5 CAPN1 GPC1 EHD3 SNRNP70 NEDD9 ZC4H2 IFT25 NOTCH2 TMEM33 BIRC2 ATOSB PMS2 TMEM65 CCDC18 PAFAH1B1 BOD1 ADRA1D S1PR1 TGFBR2 RNGTT DGLUCY KMT2C PSPC1 ANXA2 AKNAD1 ITGBL1 GSTO1 KPNA2 MIDN UPK2 POLR3H ZNF410 MEX3C SFT2D2 ZFR BANF1 NRBF2 IMMP2L ITPRID2 CLU MAD2L1 SSH1 RABEPK UBQLN4 PIK3R4 LNPEP SDC2 HEBP1 ZBTB45 MROH8 CREB3 CLIP3 SRPX2 ASL DCAF7 SLC20A2 TUBB2A PTPRD CDC42SE1 B4GALT4 MET FOXC2 ANXA4 TP53INP1 PLAT H2AC13 H1-5 IRF9 GPNMB C11orf58 ENTREP3 CAP1 PLS3 UBE2S TUBA1B SLBP NOB1 ZBTB18 CAB39 TBC1D10B CASP8 KLRK1 PLLP STX8 CRADD CXCL12 RCE1 ALDH9A1 GALE CNTN4 ABL2 SIPA1L1 ZMYM6 MAP2K2 IL6ST FRMD6 CDC42EP5 SEC24D RAB34 ZSCAN9 IPMK RAB32 ITGA5 USP9X TUBGCP3 NNMT TEAD1 RAB14 SFRP4 TRAM2 SLC7A5 SLC35F5 DPYSL3 CDC20 ITPRIPL2 AMIGO2 DPM3 BMP2 ARPC2 ZC3H18 GDI2 ERCC1 CERT1 ZNF141 CRY1 OLFM2 PAM NR2F6 NEU1 CHAC1 NCKAP5L PCDH9 CYSTM1 CANX TRIM3 RERE CDK17 COL6A3 SYT7 RAB1A SEMA5A DCN CHST2 VPS53 PXDC1 OXTR NEDD4 HLA-E FGFR2 SP7 AHR TSC22D2 LONP2 CDH2 GLS QKI EYA1 SEC63 PLXNA4 LAPTM4A HNRNPLL SERPINF1 GAPVD1 TAPBP RNF4 RBL2 SPNS1 MTDH ARHGEF17 RPL7 MERTK ELF1 BCKDK WFS1 PLA2G12A GABARAPL1 PHLDA1 ZFP36L1 PRELID1 PGM3 CYB561D2 CLK3 PCDHB10 EDC4 AP1AR SLC39A13 IGFBP7 RBPJ EAPP MID1IP1 ATP5MC2 KIFBP ANXA6 SIRAL2 CYTL1 LCA5 NRG1 MSTN FAM8A1 AK6 MYO5A GNAI1 ROBO1 SFRP2 RTTN SSBP1 H2AJ SCARB2 FAM50A ATG3 SHARPIN LMOD1 LPP ARID5B CD81 PDLIM1 EEF1AKMT4 ATP6V0D1 DAB2 ELF4 DISC1 FOXA1 TRIM4 EXTL3 CREB1 HARS2 CCND1 DRAP1 TARS1 FYN TPGS2 SLC38A10 CST3 UNG RHBDF1 CPA4 COL11A1 SPINT2 GOT2 H2AC6 TM9SF2 SRSF1 NCDN CCDC127 ERLIN1 CHMP5 KCNMA1 ATG101 PLEC FN1 CDCA4 WAC MICAL1 GPR137 RPS19 P2RX7 UBE2H CTTN BICD1 RNF5 TRPV2 CAMK1D UBFD1 TCEAL9 CCBE1 NKRF OXA1L EXOC2 RTN3 RTL8C ATRAID USP22 ARHGAP35 RMI1 PHTF2 PSMD9 PFN1 TLE1 RASSF2 NDUFA11 ACAA2 MGLL SPRED1 SMARCA5 RAB23 PCDHGA12 NECAP1 TGFBI VEPH1 RPL19 CD109 AMZ2 DIPK2A C1orf198 CORO2B SLC29A1 HGSNAT YAP1 BFAR RBM14 AREG SEL1L PRRC1 RAB9A ARL1 TARBP2 TGOLN2 MLH1 UBE2M CLNS1A ASF1B DOHH LRRC8A ZNF426 TXNIP PTN DLGAP4 CLN8 TOMM70 APCDD1 EDN1 HSPB8 GGNBP2 FOXD1 CDK2 C1GALT1 PRIMPOL LASP1 SLC16A4 SLC38A12 GREM2 ACP5 PPP2CA ROBO2 RFXANK WDR24 TMEM200A RNF128 VEZT SYN3 CLDN1 CDV3 MYADM H2BC26 MVP SERINC1 NET1 TSPYL4 CFH BUD23 NR2C2 ACAN ZRANB3 NHLRC3 COMMD7 EFNA5 PHF7 PSMD3 SORL1 TCF21 ANKH SQLE KPNA4 C8orf76 HLA-A CHPT1 RBBP7 ZDHHC16 PLD3 MFGE8 SIDT2 MAP1LC3B H2BC14 SEMA4F GLT8D1 PRR3 WNT5A EGR2 ERF TBC1D24 PRCD COL15A1 TSPO PCMTD2 MARK2 COQ5 OLFML3 BLVRA ADRB2 MEA1 DNAJA2 MMP10 TRMT61A IL12A PIP4K2B FAT3 SLFN5 UBR4 CYCS SEMA6A MRPL2 CTNNA1 PAPOLA PPP1R18 FLNC EIF3G TRAM1 REPS1 PHF20 SRP9 RPL36AL NRP2 FHOD1 HADHB SLC2A1 SGPP1 SLC25A14 RPL10 ARL6IP1 SLC12A4 NRP1 BMP2K TMEM115 PHF13 MOB3A SEPTIN2 WWTR1 RHOC SLC51A RAB2A MATN3 CRLF1 SLC20A1 CDK12 CAPG CNPPD1 IL7 ZBTB16 P3H1 SNX17 TPP2 LAMC1 SAR1B DKK1 XRN2 NCBP1 PTGIR OSR1 EDIL3 NFE2L1 RNPEP SRSF9 ATP10A ATP8B1 ADAM9 TOMM5 RSPO2 CDK16 COPG1 SENP3 TENM2 HTRA1 UTRN FOSL2 NONO UBXN2B LGMN CCN3 CPQ TMEM131 ZNF765 TFPI RIC8A YIF1A ANGPT2 CHSY3 CGGBP1 ATF7 MED17 NCOA5 TBC1D19 SLC38A5 CDK6 ID3 RAB24 CLTC PAQR7 CREBRF NLRP10 CASP2 COL5A1 TRIM5 H3C1 TM4SF1 FAM13A RPS5 CTDNEP1 MAPK14 S100A13 CNDP2 WWOX TACSTD2 ERP44 BAG2 ENO1 BACE1 PPP1R14B MMP11 TMEM39A CAND1 PIP5K1A DUSP12 ZC3H3 RAB11A HMMR MAN2A1 SLC1A1 LOXL3 REX1BD HNRNPA3 PPP1R3C PRUNE2 SMDT1 DYNC1I2 ACTR8 ASNS COX4I1 PCDH18 MARK3 KCP COMMD3-BMI1 C11orf24 ATP6V0C ERCC3 CHMP1A ELP1 SPOCK1 GSTA4 SLC4A7 GLMP TMBIM1 COG3 SMYD3 TIMP3 SH2D4A FSTL3 GADD45A IDH1 SUMO1 RUVBL1 FZD7 SLC71A2 MYO1E TPM4 PCDHB5 PARVA TM9SF3 TMEM98 PDCD6IP CHID1 ANTXR2 NR1D2 MILR1 GSDME VSIR SATB2 KAT14 PLPP3 SLC27A6 PDE12 SELENOF TMEM59 TIMMDC1 CAV1 MTUS1 DERL1 MPI RNF103-CHMP3 RUFY3 MARVELD1 GPC6 URB1 ATXN10 DCAF11 ACTR3 PCDHB16 RTN4 H2BC11 RHEB BDP1 SNRPB TMED7 ATG5 NIT1 LHFPL6 DUSP5 GDNF CTSC KMT2E WNT5B SDCBP PRKCZ ASAH1 H4C4 CXCL14 SLC35H1 FAM180A CLEC3B TSPAN5 HELLS ODAD3 SVEP1 PLIN3 CHRDL2 PSME3IP1 RIOK3 ANKHD1 DDB1 PVR SLC66A1 CLN6 TYW3 PRKAR2A PCNA CFAP20 MRPS23 TLN1 KDELR3 MTHFD1L GRAMD1B PTGFRN IGSF8 OSR2 MYO6 TRIM37 CALHM5 C4orf33 PELO BTF3L4 TSC22D3 HIPK3 TRPC6 TRIP11 ATP1B3 FKBP4 MTPN SNUPN IRF2BPL ADGRL3 C9orf40 APOD ADAT3 ARF4 VEGFD STK17A ZMYM2 CTHRC1 LARP4B P4HB MINPP1 HNRNPK GABARAPL2 CYB5R3 BMP4 SYPL1 SSR1 KDR VCPIP1 AKR1A1 CHTOP MICAL2 PRKAB1 PHAX PSMD6 MEF2C ENO3 MAFF SCAF8 SLC3A2 DENND5A CX3CL1 VPS37C TCTA RAB7A DPYSL2 GPLD1 PDIA6 MXRA5 MFAP2 PLTP IRX3 ATP6V0A1 LARP6 PIGH ZNF91 SFRP1 NTNG1 ADIPOR1 LTN1 H2BC13 SIGIRR IARS1 TACO1 DHX40 PXN CRTAP WDR6 SPARC TPST2 SOCS2 SKP1 PTX3 VAMP3 POSTN SERPINH1 RBIS HACL2 CEMIP SLC35E3 SLC25A5 ATP2A2 SP100 EEF1B2 NHP2 GANAB EGLN2 ACLY ARPC1B PDPN ZSCAN30 UQCR10 ATN1 CHCHD3 CHMP4A CCT3 ZFYVE21 ALG10 MORC2 RNASEH2A INAFM2 GMPS SIRT6 DTYMK SNTB1 ATP7B PPM1A NUCB1 DCBLD2 BMP6 CNOT8 PCDHB7 TGFB3 IL15 PITPNC1 IQGAP2 RNF26 NDEL1 PLEKHF1 TNFRSF10D VPS37A CSPG5 PEAK1 SULF2 GDF6 ZNF614 FNDC3A IST1 ANXA5 SLC38A2 TMEM50B CA12 TMEM79 ADAR PCDHB12 ALDH1B1 ATP5F1A CTSH SEC61A1 PCDHB13 ALDH3A2 ARIH1 H2BC17 FST SELENOH MRPS12 LAMTOR3 IPO13 MRPS18B ANO6 FMN1 CTNNB1 TTLL4 UBE4A CLPTM1L IFRD2 PSMA6 FGF7 ZNF555 MMP16 ID2 SLC19A2 ATP6V1A TMEM62 MN1 GPI MBOAT7 LRP1 MKX DAB2IP SLC16A3 SMIM13 VSTM2L KIF3C SUMO2 MMP8 BTG2 DNAJB6 HEATR3 ALCAM C11orf96 ZBTB4 ZMIZ1 ITGA3 AHCYL2 MMP2 NME7 ACOT7 NUAK1 CDHR3 LRRC15 POLR2A GARS1 WDR46 WNT16 NLK TSC1 RNF139 CNIH3 C2CD2L ATP13A3 PIAS1 LMCD1 FAT1 RHOBTB3 PGM1 FAM219A WBP2 MCL1 NDST1 BCR BAZ1A NMRAL1 FBLN2 TBC1D17 TTI2 APP XPO6 SLC8A1 LGR4 MED14 H2BC6 PDGFRA FZD1 HEPH MLEC SF1 STAMBPL1 ITGB8 C1S MKKS ZFP36 THBS1 M6PR COL14A1 CORO1B SLC4A4 ANKRD37 EPHA5 FAM43A SMO BCAT1 TSEN2 SLC30A1 HLA-B BPNT2 SMAD1 IER5 SLC7A1 IMMT EP300 SRSF2 CCDC97 MMP28 CAB39L OSTF1 RNF149 WIPF2 SHLD1 BAMBI SPRYD7 SNCA YIF1B KCNK6 EGF MCRIP1 SQOR H2AC12 SERPINE2 FAM162B ARPC4-TTLL3 GNL1 ABCA8 C1QTNF1 NBDY FOXO3 H2BC18 CEBPB UBASH3B SUCLG1 CDC42EP3 CHRDL1 YWHAG GALNT15 LRRN3 FAM107A CDK2AP2 GFM1 KITLG SC5D MCAM FBN1 PSMC6 MTHFD1 HACD3 H2BC9 CRYZ DMP1 ETFDH ANXA7 LRP3 UBL5 ZGPAT EIF2B2 EFEMP1 WAPL EIF4H RGMB PSMA3 FOLR1 ZNF484 TRAPPC1 LAPTM4B GTF2I RABGAP1 BBS2 POM121 ST7 UTP4 ZCCHC2 TNS3 PSMB10 TMEM100 PLPP1 EIF4G2 MBNL2 OSTC B3GAT3 URI1 EGFL6 PGD PCDHB11 TCTN3 COL1A1 RNF185 PTAR1 MSRB1 NDUFS3 FLNB MAD1L1 VCAN ANPEP PFKM CHI3L1 COPA TRAK1 ATMIN SLC35B1 RAB1B ENOPH1 SLC39A14 H2AC14 TMEM214 DHCR24 PLOD2 KLC4 GPM6B CIAO2A NR4A1 MOCOS MSRB3 ALG3 SPRYD4 DSEL PTMA TUBB6 UBE3A ZNF12 ADAM23 METRNL TRAPPC4 TM2D2 EXT2 RCN3 APOBEC3C C1orf174 PTBP1 DACT3 CDH23 FSIP1 DENND4B CDC50A HMCN1 LRRC4C CSRP1 NBR1 TPM1 WDSUB1 AFAP1 HSPA14 HBP1 AAMP MRPL53 POM121C CTSL COPB1 SLC38A7 FKBP9 PGAP2 TMEM64 SCAMP5 PRDX1 TIAM2 MDN1 ATP6AP2 CD320 STAT1 CADM3 AGT PTHLH ZNF174 DCUN1D5 HNRNPA0 DCAF16 APEH TMEM97 SLC9A1 LOXL2 ITGB5 PPP2CB OMD KLHDC2 AKTIP ANKRD28 TNFRSF14 TAOK2 CTSK EIF1AD POP4 AP2B1 TRO CPNE3 RDH10 DCSTAMP NQO1 OGDH PSMB5 GJC1 FAP UGCG USP13 PDGFRL GASK1B KCTD3 NOC2L PPP1R42 ZNF737 PDGFD GRB2 RALY PCDH1 ARL2BP DEGS1 ACO1 ZNRD2 MMP1 CD44 TLE3 ETF1 AP1S1 LAYN YY1 EBP ZNF444 ZNF780A FBXO30 H1-3 FBXW2 MMUT HHIPL2 SLC48A1 ASCC1 RHOBTB2 EIF5 VPS26B SCIN SLC30A5 LRP10 RANBP3L LEP AGPAT1 TRIM27 COLEC12 COL27A1 PDE5A ATP6V1C1 TEX30 CXCL13 CTDSP2 SCD SYVN1 PNP MPPE1 SLA2 CDC42SE2 DESI1 HERC4 AKR1C1 NUP160 GGPS1 CLIC4 SLC25A35 USB1 H3-7 IFITM1 PWP1 CCHCR1 DHDDS LITAF CYP19A1 ARL4C CTSA NR2F2 PRMT2IP YJU2 CDH24 CCR1 SNX32 MCFD2 ASPN ATP5MC3 DHRS1 STAT3 PFDN5 ZNF143 TPST1 COPS6 DCLRE1B SLC38A6 LRP6 MRPL21 PLAAT3 PIK3R2 GDF7 ZMYND8 NPTN TRIM13 CCDC167 WDR70 SAT1 PMAIP1 TMX2 CPSF3 BCAR1 PCDHB2 AOPEP BLOC1S3 HEY1 TMCO1 NOSIP TLNRD1 TM9SF4 RAB5C H4C5 PTP4A2 TGIF2 GTF2B SLC1A4 UBOX5 RAB10 TOMM40 CPSF2 NACA ARPC5 CDH6 FBXO32 INSR SNN RAB5B MAP3K3 JOSD2 HECTD1 LAMP2 PTRH1 GLB1 RASSF1 GTF2A2 FASTKD5 SNRPN BID SMCHD1 TNRC18 HLA-C GTF3C6 PDE7B PSD3 NCEH1
Column: 11658_2026_867_MOESM13_ESM.xlsx-Date_Formatting-Gene_Symbol_Name

Genes (45): ZNF771 MDH2 BGN GDF15 MAP1LC3B PADI2 LBH TRABD2A WFDC1 RAPGEF6 CHD1 EREG BCL2L1 RPL29 PDE8A EIF5A SLC25A5 H2BC21 RPL22 ZNF593 KRT18 RPL8 RPSA GPC3 SELENOM BIRC3 CNN3 H4C4 H2BC18 KIF11 FAF1 CLDN1 GDE1 CD164 RASSF1 VSIR EID1 JAG1 H2BC11 EIF6 SFN CXCL8 RPS5 KRT7 TUBB2A
Column: 11658_2026_867_MOESM14_ESM.xlsx-Date_Formatting-Symbol

Paper: PMC12903609 (part 3 of 3)
